Paper: PMC9616837
Source: Rummagene, which extracts columns of genes from supplementary tables. Genes are given as human symbols even where the study used another organism, and not in the table's order.

Column: 41398_2022_Article_2217.nxml--Unnamed_1
Caption: Complement component 5 (C5), and protein S100A-9 showed a positive association (β coef = **3**)  Results of linear regression model II, showing a relationship between plasma proteins (which were showing an association with change in omega-3 FAs) with clinical outcomes at 6 months follow-upSERPINA1A1BGAPOC1APOC3APODAPOEAPOL1CASP14F5C1QBC5C7CFBCFI IFFILIP1LLGALS3BPHPIGHG2IGHG4IGHV1-18IGHV3-7IGKV3-20S100A9TLN1
Genes (18): A1BG APOC1 APOC3 APOD APOE APOL1 C1QB C5 C7 CASP14 CFB F5 FILIP1L HP LGALS3BP S100A9 SERPINA1 TLN1

Column: 41398_2022_2217_MOESM1_ESM.docx-3-Mediator
Caption: acquisition (DDA), mass spectrometry. For sample preparation steps and mass spectrometry protocols refer to **Supplementary Methods**  Supplementary materials and methods
Genes (7): APOC3 APOD APOE C1QB C5 CFB S100A9
